Paper: PMC11588007
Source: Rummagene, which extracts columns of genes from supplementary tables. Genes are given as human symbols even where the study used another organism, and not in the table's order.

Column: biol-2022-1003.nxml-Table_1-Gene
Genes (8): BPI, CXCL10, TYK2, NLRP3, NFIL3, FETUB, IRAK3, GBP1
